Paper: PMC12363216
Source: Rummagene, which extracts columns of genes from supplementary tables. Genes are given as human symbols even where the study used another organism, and not in the table's order.

Column: jvi.00898-25-s0006.xlsx-Table_I_-_all_diGly_pepides-Unnamed_5
Genes (774): AAAS, AARS1, AATF, ABCB6, ABCE1, ABCF2, ABHD2, ACLY, ACO1, ACP2, ACP7, ACSL3, ACTB, ACTN1, ACTN4, ACTR2, ACTR3, ADCY3, ADH5, ADRM1, AFF4, AFG2B, AHCY, AHNAK, AK1, AK2, AKIP1, AKR1B1, AKR1C2, AKR1C3, ALAS1, ALDH3A1, ALDH3B1, ALDOA, ALG1, ALG3, AMFR, ANAPC2, ANAPC7, ANKRD36, ANKS6, ANXA2, AP5Z1, APEH, ARHGEF40, ARIH1, ARL15, ARL6IP1, ARMC6, ARPC4, ASCC3, ASNS, ASPM, ATAD1, ATIC, ATP13A1, ATP1A1, ATP1B3, ATP2A2, ATP2C1, ATP5F1A, ATP5F1B, ATP5MC2, ATP6V0A1, ATP6V1A, ATRAID, ATXN3, AUP1, AURKB, BCL10, BCL3, BCOR, BDKRB2, BFSP1, BHLHE40, BIRC6, BOP1, BSG, BTBD3, BTN2A1, BTN3A1, BUB3, C11orf68, CAD, CAPN15, CAPN6, CAVIN1, CAVIN3, CCDC50, CCN1, CCNA2, CCPG1, CCT2, CCT3, CCT4, CCT5, CCT6A, CCT8, CCZ1B, CD55, CDA, CDC20, CDC42EP1, CDC50A, CDK1, CDK11A, CDK2, CDK5RAP2, CDK9, CDKN1A, CDKN2C, CENPB, CENPF, CERS2, CFL1, CLIC4, CLINT1, CMIP, CNN2, CNN3, CNOT10, CNP, COG8, COMMD6, COPA, COPS5, CPNE1, CPS1, CPSF3, CREB3L2, CRLF1, CSRNP1, CT83, CTNNB1, CTPS1, CUL5, CYCS, CYFIP1, CYP1B1, DCAF10, DCAF8, DCTN3, DCTN4, DCUN1D1, DDB1, DDB2, DDI2, DDX1, DDX17, DDX20, DDX3X, DDX5, DHCR7, DHDDS, DHFR, DHX29, DHX9, DKC1, DNAAF5, DNAJA1, DNAJA2, DPYD, DRD1, DSG2, DSTN, DTL, DTX3L, DUSP1, DUSP4, DUT, ECE1, EEF1A1, EEF1G, EEF2, EEF2K, EGFR, EHD2, EID1, EIF2B3, EIF2S3, EIF3B, EIF3CL, EIF3D, EIF3I, EIF4A1, EIF5A, ELOB, ELP2, EMC3, EMC7, EMSY, ENDOG, ENO1, ENO3, EPN2, EPPK1, EPS15L1, ERGIC3, ESCO1, ETS2, EXOC4, EXOSC2, EXOSC3, EZR, FADS1, FADS2, FAM216A, FARSA, FARSB, FASN, FBL, FBXO30, FBXO32, FEN1, FLII, FNIP1, FOLR1, FOXF1, FPGS, FSCN1, G3BP1, G6PD, GAK, GANAB, GAPDH, GARRE1, GARS1, GART, GDF15, GFUS, GJA1, GLUL, GMCL2, GMNN, GMPPA, GNAI2, GNAS, GNB1, GNG12, GNG7, GNL3, GPX8, GTF2I, GTF3C4, H1-3, H2AC20, H2AC25, H2AZ2, H2BC12, H2BC18, H2BC21, H3-3A, H4C1, HAUS5, HAUS6, HDAC1, HDAC2, HDLBP, HECTD1, HERC4, HGS, HIF1A, HJURP, HMGB3, HMGCR, HNRNPA1, HNRNPC, HNRNPF, HNRNPH1, HNRNPH2, HNRNPH3, HNRNPK, HNRNPM, HNRNPU, HR, HSD17B10, HSP90AA1, HSP90AB1, HSPA1B, HSPA4, HSPA5, HSPA6, HSPA8, HSPH1, HUWE1, ICE1, ID1, IFIT1, IFNGR1, IFT122, IGF2BP3, IGSF10, IL13RA2, ILF2, ILF3, ILK, IMPDH2, INTS1, IQGAP1, IREB2, ITGA11, ITGB1, ITGB5, ITM2B, ITPR1, ITPRID2, ITPRIP, KCTD3, KIRREL1, KLHL26, KMT5A, KRT10, KRT17, KRT7, KRT79, KRT8, KRT82, KRT85, LAMA5, LAMB1, LAMB3, LAMTOR1, LAPTM4A, LARP4B, LBR, LCLAT1, LDHA, LIN7C, LITAF, LMNB1, LPL, LRIF1, LRRC58, LSS, LY6K, MACROH2A1, MAEA, MAFG, MAP1S, MAP2K2, MBLAC2, MBNL2, MCL1, MCM5, MCM6, MCM7, MDN1, MED17, MED21, MED4, MELK, MFAP3, MFN1, MKRN2, MOV10, MRE11, MRPS30, MRTO4, MSH6, MSN, MTCH2, MTFR1L, MTHFD2, MTOR, MTR, MXI1, MYC, MYH9, MYL12B, MYL3, MYL6, MYL9, MYO19, NAA11, NAGLU, NAP1L1, NARS1, NASP, NBEAL2, NBR1, NCAPD2, NCKAP5, NCOA7, NCSTN, NDUFA8, NEDD8, NEMF, NIBAN2, NME2, NOB1, NOL6, NOMO2, NONO, NOP56, NOP58, NOP9, NPLOC4, NR4A1, NSUN2, NSUN5, NUBP2, NUDC, NUDT21, NUDT22, NUP160, NUP37, NUP88, NUTF2, ODC1, OFD1, OGG1, OSBPL11, OTUB1, OTUD5, OXA1L, P4HA2, PABPC1, PABPC4, PABPC4L, PAPOLA, PCBP1, PCBP2, PCBP4, PCLAF, PCNA, PCNX3, PDE3A, PDE4D, PDE8B, PDGFRB, PDHA1, PDLIM5, PEG10, PER1, PEX3, PEX6, PFAS, PFKM, PFKP, PFN1, PFN2, PGAM5, PHB2, PHGDH, PI4K2B, PIAS1, PIAS4, PIGT, PKM, PLAA, PLEC, PLEKHG4, PLEKHH3, PLOD2, PMPCA, PMVK, PNRC2, POFUT4, POLD1, POLD2, POLH, POLR2A, POLR2B, POLR2E, PPARG, PPAT, PPIA, PPIH, PPP1CA, PPP1CB, PPP2R1A, PPP6R1, PPP6R3, PRDM16, PRDX1, PRKAR1A, PRKDC, PRMT2IP, PRPF8, PSAT1, PSMA1, PSMA2, PSMA5, PSMA6, PSMA7, PSMB2, PSMB3, PSMB5, PSMB7, PSMC1, PSMC2, PSMC3, PSMC4, PSMC5, PSMD1, PSMD2, PSMD4, PSMD7, PSMD9, PTBP1, PTBP3, PTER, PTP4A2, PTTG1IP, PUF60, PUM2, PURB, PXDN, PYGB, RAB42, RAB5IF, RABGEF1, RACGAP1, RACK1, RAD18, RAD23A, RAD23B, RAD54L2, RAF1, RALY, RALYL, RAN, RBBP7, RBM39, RBM4, RBMS2, RCC2, RCCD1, RFC2, RGS2, RHOA, RHOB, RHOT2, RICTOR, RIMKLB, RNASEH2A, RNF114, RNF149, RNF169, RNF187, RNF216, RNF24, RNF40, RNH1, RPA1, RPAIN, RPL10, RPL10A, RPL11, RPL13A, RPL14, RPL15, RPL17, RPL18, RPL18A, RPL19, RPL21, RPL23, RPL23A, RPL24, RPL26, RPL27, RPL27A, RPL28, RPL3, RPL30, RPL31, RPL32, RPL34, RPL35, RPL35A, RPL36, RPL37A, RPL38, RPL4, RPL5, RPL6, RPL7, RPL7A, RPL8, RPL9, RPLP0, RPS10, RPS11, RPS12, RPS13, RPS14, RPS15A, RPS16, RPS17, RPS18, RPS19, RPS2, RPS20, RPS23, RPS27A, RPS3, RPS3A, RPS4X, RPS5, RPS6, RPS6KA3, RPS8, RPSA, RRM1, RTL8A, RTL8B, RTL8C, S100A4, SAMHD1, SARAF, SDHA, SEC11A, SEC62, SEMA4B, SERPINH1, SFN, SFPQ, SGCB, SGK1, SGTA, SH3GLB2, SHARPIN, SHMT1, SHMT2, SIVA1, SKIC2, SKIC3, SLC19A1, SLC25A5, SLC25A6, SLC38A9, SLC3A2, SLC5A6, SLC7A2, SLC7A5, SLCO4A1, SMARCA4, SMPD4, SNAP47, SND1, SNRNP200, SNX3, SON, SPART, SPCS3, SPI1, SQSTM1, SREBF1, SRGAP2C, SRM, SRP72, SRP9, SRRM2, SSR2, SSR4, ST13, ST3GAL1, STIP1, STK11IP, STOM, STUB1, STX5, SUB1, SUMO1, SUMO3, SUN2, SYNCRIP, SYNM, TARDBP, TARS1, TBL2, TCAF1, TCEAL9, TCIM, TCP1, TDP2, TEAD1, TECR, TELO2, TFPI, TGFB1I1, TGFBI, THBS1, TIFA, TIGD5, TKT, TLE5, TMED4, TMEM106B, TMEM209, TMEM59, TMOD3, TMPO, TMUB1, TNPO1, TOLLIP, TONSL, TP53, TPI1, TREX1, TRIM25, TRIM32, TRIO, TRMT112, TRNAU1AP, TSC2, TSEN34, TSPYL1, TTLL12, TTYH3, TUBA1A, TUBA4A, TUBB, TUBB3, TUBB4B, TUBB6, TUFM, TULP3, TXNDC17, TXNIP, TXNL1, TXNRD1, TYRO3, U2AF1, UBA1, UBE2F, UBE2K, UBE2M, UBE2N, UBXN1, UBXN6, UCKL1, UFD1, UMPS, UNG, UPF1, UQCRC1, UQCRC2, USP14, USP5, UTP4, VCP, VDAC1, VDAC2, VIM, WDR1, WDR18, WDR6, WDR74, WDR81, WDR82, WDR90, WIZ, WNT5B, WWTR1, XRCC5, XRCC6, YARS1, YBX1, YIPF3, YWHAB, YWHAE, YWHAG, YWHAZ, ZBTB35, ZCCHC8, ZFP36L1, ZNF143, ZNF451, ZNHIT6, ZUP1, ZWINT, ZZEF1

Column: jvi.00898-25-s0006.xlsx-Table_III_-_uninfected_enriched-Unnamed_1
Genes (27): AFF4, ATXN3, CAVIN3, CCT5, CDK1, COG8, EID1, ENDOG, ENO1, FSCN1, GAPDH, GDF15, GMNN, H2AC20, HSPA1B, ID1, MARCHF6, NEDD8, OTUD5, PCNA, PPIA, PPP1CA, SHMT2, SND1, SQSTM1, SSR4, WDR6
